Paper: PMC6179386 (part 2 of 3)
Source: Rummagene, which extracts columns of genes from supplementary tables. Genes are given as human symbols even where the study used another organism, and not in the table's order.

Column: elife-37059-fig1-data3.csv--A2M
Caption: Source data for Figure 1A: Co-abundance networks in edgelist format (Columns: Protein A - Protein B).Co-abundance network for M(IL-4)
Genes (1810): A2M AAK1 AARS1 AATF ABCD3 ABCE1 ABCF1 ABCF2 ABHD10 ABHD12 ABI1 ABR ABRACL ABRAXAS2 ACAA1 ACAA2 ACAD9 ACADM ACADS ACADVL ACAP2 ACAT1 ACAT2 ACBD3 ACLY ACO1 ACO2 ACOT2 ACOT7 ACOT9 ACSL1 ACSL3 ACSL4 ACSL5 ACSS2 ACTBL2 ACTG1 ACTL6A ACTN1 ACTN4 ACTR1A ACTR1B ACTR2 ACTR3 ACY1 ADAM10 ADAM17 ADAM9 ADAP1 ADAR ADH5 ADK ADNP ADPGK ADRM1 ADSL ADSS2 AFG3L2 AFP AFTPH AGK AGL AGO1 AGPS AHCTF1 AHCY AHCYL1 AHNAK AHSA1 AHSG AIF1 AIFM1 AIMP1 AIMP2 AIP AK1 AK2 AK3 AK4 AKAP13 AKAP9 AKR1A1 AKR1B1 AKR7A2 ALB ALCAM ALDH1B1 ALDH1L2 ALDH2 ALDH4A1 ALDH7A1 ALDH9A1 ALDOA ALDOC AMPD2 AMPD3 ANKHD1 ANKRD17 ANKRD44 ANO6 ANP32A ANP32B ANP32E ANXA1 ANXA11 ANXA2 ANXA4 ANXA5 ANXA6 AP1B1 AP1G1 AP1M1 AP2A1 AP2A2 AP2B1 AP2M1 AP3B1 AP3D1 AP3M1 APBB1IP APEH APEX1 API5 APIP APLP2 APMAP APOC2 APOOL APPL1 APRT ARAP1 ARCN1 ARF1 ARFGAP1 ARFGAP3 ARFGEF1 ARFGEF2 ARFIP1 ARGLU1 ARHGAP15 ARHGAP17 ARHGAP25 ARHGAP30 ARHGAP4 ARHGDIA ARHGDIB ARHGEF1 ARHGEF2 ARHGEF6 ARHGEF7 ARID1B ARIH1 ARIH2 ARL3 ARL8B ARMC8 ARPC1A ARPC1B ARPC2 ARPC3 ARPC4 ARPC5 ARPP19 ARRB1 ARRB2 ARSB ASAH1 ASAP1 ASCC3 ASH2L ASL ASNS ASPH ASS1 ATAD3A ATG3 ATG7 ATIC ATL3 ATM ATOX1 ATP13A1 ATP1A1 ATP1B1 ATP1B3 ATP2A2 ATP2A3 ATP2B1 ATP5F1A ATP5F1B ATP5F1C ATP5ME ATP5MG ATP5PB ATP5PD ATP5PO ATP6V0D1 ATP6V1A ATP6V1B2 ATP6V1C1 ATP6V1E1 ATP6V1H ATXN2 ATXN2L AUP1 B2M BABAM2 BAG2 BAG6 BANF1 BASP1 BAZ1A BAZ1B BCAS2 BCAT1 BCL2L13 BCLAF1 BECN1 BICD2 BIRC6 BKGD BLMH BLVRA BLVRB BMP2K BOD1L1 BPNT1 BPNT2 BRD2 BRD3 BRD4 BROX BSG BTF3 BTF3L4 BTK BZW1 BZW2 C11orf58 C3 CA2 CAB39 CACYBP CAD CALM1 CALR CALU CAMK1 CAMK2D CAMSAP1 CAND1 CANX CAP1 CAPG CAPN1 CAPN2 CAPRIN1 CAPZA1 CAPZA2 CAPZB CARD9 CARS1 CASP1 CASP3 CASP4 CASP8 CAST CAT CBL CBR1 CBS CBX3 CBX5 CC2D1B CCAR1 CCAR2 CCDC25 CCDC47 CCDC88A CCDC93 CCT2 CCT3 CCT4 CCT5 CCT6A CCT6B CCT7 CCT8 CD109 CD2AP CD44 CD81 CD9 CDC123 CDC37 CDC42BPB CDC5L CDC73 CDK11A CDK11B CDK5 CDK5RAP3 CDK6 CDK9 CDKN2AIP CDV3 CEBPZ CELF1 CELF2 CEP170 CERT1 CES1 CETN2 CFL1 CFL2 CHAMP1 CHCHD3 CHD4 CHERP CHID1 CHMP1A CHMP4B CHMP5 CHORDC1 CIAO1 CIRBP CISD2 CKAP4 CKAP5 CLASP1 CLIC1 CLIC4 CLINT1 CLIP1 CLPB CLPX CLTA CLTB CLTC CLYBL CMAS CMPK1 CNDP2 CNN2 CNOT1 CNOT10 CNOT12 CNP CNPY3 COASY COG2 COG3 COG5 COL6A1 COLGALT1 COMT COPA COPB1 COPB2 COPE COPG1 COPG2 COPS2 COPS3 COPS4 COPS5 COPS7B CORO1A CORO1B CORO1C CORO7 COTL1 COX4I1 COX5B COX6C COXFA4 CPNE1 CPNE2 CPNE3 CPPED1 CPSF2 CPSF3 CPSF6 CPT2 CRKL CRTAP CS CSDE1 CSE1L CSF1R CSK CSNK2A2 CSRP1 CSTB CSTF3 CTNNA1 CTNNBL1 CTNND1 CTPS1 CTPS2 CTR9 CTSA CTSB CTSC CTSD CTSH CTSL CTSS CTTN CUL1 CUL3 CUL4A CUL4B CUL5 CUTA CUX1 CYB5R1 CYB5R3 CYBB CYC1 CYCS CYFIP1 CYRIB CYTH4 CZIB DAB2 DAP DARS1 DARS2 DBI DBNL DBT DCAF1 DCPH1 DCPS DCTD DCTN1 DCTN2 DCTN4 DCXR DDB1 DDOST DDX1 DDX17 DDX18 DDX19A DDX19B DDX21 DDX23 DDX24 DDX27 DDX39A DDX39B DDX3X DDX3Y DDX42 DDX46 DDX5 DDX6 DDX60L DECR1 DEK DENND3 DENND4C DENR DGKZ DGLUCY DHX15 DHX29 DHX30 DHX36 DHX9 DIAPH1 DIAPH2 DIDO1 DIS3 DKC1 DLAT DLD DLGAP4 DLST DNAJA1 DNAJA2 DNAJA3 DNAJB1 DNAJB11 DNAJC10 DNAJC13 DNAJC2 DNAJC3 DNAJC7 DNAJC8 DNM1 DNM1L DNM2 DNMT1 DOCK11 DOCK2 DOCK5 DOCK8 DOK3 DOP1B DPM1 DPP3 DPP9 DPY30 DPYSL2 DRG1 DSTN DTX3L DTYMK DYNC1H1 DYNC1I2 DYNC1LI1 DYNLL1 DYNLRB1 DYNLT1 EBNA1BP2 ECH1 ECHDC1 ECHS1 ECPAS EDF1 EEA1 EEF1A1 EEF1A2 EEF1B2 EEF1D EEF1G EEF2 EFHD2 EFTUD2 EHD1 EHD4 EIF1B EIF2A EIF2AK2 EIF2B3 EIF2B4 EIF2D EIF2S2 EIF3A EIF3B EIF3C EIF3E EIF3F EIF3G EIF3H EIF3I EIF3J EIF3K EIF3L EIF4A1 EIF4A2 EIF4B EIF4E EIF4G1 EIF4G2 EIF4G3 EIF5 EIF5A2 ELMO1 ELMO2 ELOB ELOC EMC1 EMC8 EML2 ENO1 ENO2 ENOPH1 ENSA EP300 EPB41L2 EPB41L3 EPHX1 EPN1 EPRS1 EPS15 EPS15L1 ERAP1 ERBIN ERGIC3 ERI3 ERLEC1 ERLIN1 ERLIN2 ERP29 ERP44 ESD ESF1 ESYT1 ESYT2 ETFA ETFB ETFDH EVI2B EVL EWSR1 EXOC1 EXOC7 EXOSC10 EZR FABP4 FABP5 FAH FAM114A2 FAM120A FAM50A FAM91A1 FAR1 FARSA FARSB FASN FBL FBP1 FCGRT FCHO2 FDPS FEN1 FERMT2 FERMT3 FGD3 FH FHL1 FHOD1 FIP1L1 FIS1 FKBP15 FKBP1A FKBP2 FKBP3 FKBP4 FKBP5 FLII FLNB FLOT2 FMNL1 FMNL2 FN1 FNBP1 FNDC3A FNDC3B FNTA FRG1 FSCN1 FTO FUBP1 FUBP3 FUS FYB1 FYN G3BP1 G3BP2 G6PD GABARAP GALNT2 GANAB GAPDH GAR1 GART GATD3 GATM GBA1 GBE1 GBP1 GBP2 GCC2 GCLC GCN1 GDI1 GEMIN5 GFM1 GFPT1 GFUS GGA1 GGA3 GGCT GGH GGPS1 GGT1 GIGYF2 GIT2 GK GLB1 GLG1 GLIPR2 GLMN GLO1 GLOD4 GLRX3 GLS GLUD1 GLUD2 GLUL GLYR1 GMFB GMFG GMPPB GMPR2 GMPS GNA12 GNA13 GNAI2 GNAI3 GNB1 GNB4 GNG5 GNL3 GNPDA1 GOLGA2 GOLGA3 GOLGA4 GOLGA5 GOLGB1 GOPC GORASP2 GOT2 GPD2 GPI GPNMB GPX1 GPX4 GRB2 GRHPR GRIPAP1 GRK2 GRPEL1 GSN GSPT1 GSPT2 GSR GSS GSTK1 GSTM1 GSTM3 GSTM4 GSTO1 GSTP1 GTF2F1 GTF2F2 GTF2I GTPBP4 H1-0 H1-10 H1-2 H1-3 H1-4 H1-5 H2AC12 H2AC21 H2AC4 H2AX H2BC14 H2BC26 H3-3A H4C1 H6PD HADH HADHA HADHB HAGH HARS1 HARS2 HBA1 HBS1L HCCS HCFC1 HCK HCLS1 HDAC1 HDAC2 HDGF HDGFL2 HDLBP HEATR3 HEBP1 HEBP2 HECTD1 HERC4 HEXA HEXB HGS HIBADH HIBCH HINT1 HK1 HK2 HLA-A HM13 HMBS HMGA1 HMGB1 HMGB2 HMGB3 HMGCL HMGCS1 HMGN2 HMOX2 HNMT HNRNPA0 HNRNPA1 HNRNPA2B1 HNRNPA3 HNRNPAB HNRNPC HNRNPD HNRNPDL HNRNPF HNRNPH1 HNRNPH2 HNRNPK HNRNPL HNRNPLL HNRNPM HNRNPR HNRNPU HNRNPUL1 HNRNPUL2 HOOK3 HP1BP3 HPCAL1 HPRT1 HRAS HS2ST1 HSD17B10 HSD17B11 HSD17B12 HSD17B4 HSDL2 HSP90AA1 HSP90AB1 HSP90B1 HSPA14 HSPA1A HSPA2 HSPA4 HSPA4L HSPA5 HSPA8 HSPA9 HSPB1 HSPD1 HSPE1 HSPH1 HTATIP2 HTATSF1 HTT HYOU1 IARS1 IARS2 ICAM1 IDH1 IDH2 IDH3A IDH3B IDH3G IFI16 IFI35 IFIH1 IGBP1 IGF2BP2 IGF2R IK IKBIP IKBKB IKBKG IL1B ILF2 ILF3 ILK ILKAP IMMT IMPA1 IMPDH2 INF2 INPPL1 INTS14 INTS9 IPO5 IPO7 IQGAP1 IQGAP2 IRAK4 IREB2 IRF2BPL IRGQ IST1 ITGA4 ITGA5 ITGAL ITGAM ITGAV ITGAX ITGB1 ITGB2 ITGB5 ITPR1 ITPR2 ITSN1 ITSN2 IVD IWS1 KANK1 KARS1 KCNAB2 KDM3B KHDRBS1 KHSRP KIF13B KIF2A KIF5B KLC1 KLC2 KPNA1 KPNA3 KPNA4 KPNB1 KRAS KRI1 KRR1 KRT1 KYAT3 KYNU LACTB LACTB2 LAMP2 LAP3 LARP1 LARP7 LARS1 LARS2 LASP1 LBR LCP1 LDHB LEMD2 LETM1 LGALS1 LGALS3 LGALS8 LIMA1 LIMS1 LIPA LMAN1 LMAN2 LMNA LMNB1 LMNB2 LONP1 LPXN LRP1 LRPAP1 LRPPRC LRRC47 LRRC59 LRRFIP1 LRRFIP2 LSM2 LSM4 LSM6 LTA4H LUC7L2 LUZP1 LY75 LYAR LYN LYPLA1 LYPLA2 LYPLAL1 LZIC MACF1 MAD1L1 MAGOH MANF MAP1B MAP1S MAP2K1 MAP2K2 MAP3K20 MAP3K7 MAP4 MAP4K4 MAPK1 MAPK3 MAPKAPK2 MAPKAPK3 MAPRE1 MAPRE2 MARCKS MAST2 MAT2A MCCC1 MCCC2 MCM2 MCM4 MCM5 MCM6 MCTS1 MDH1 MDH2 ME1 ME2 METAP1 METAP2 MIA3 MICAL1 MMP9 MMUT MNDA MOV10 MPP1 MRE11 MRPL1 MRPL11 MRPL12 MRPL15 MRPL37 MRPL39 MRPL44 MRPL9 MRPS23 MRPS25 MRPS31 MRRF MRTO4 MSH2 MSI2 MSN MSR1 MSRA MTCH2 MTDH MTHFD1 MTHFD1L MTHFD2 MTPN MTR MTREX MTSS1 MVP MYCBP2 MYDGF MYEF2 MYH10 MYH9 MYL12A MYL6 MYL6B MYL9 MYLK MYO18A MYO1E MYO1F MYO5A MYO6 MYO9B MZT2B NAA10 NAA15 NAA16 NAA25 NAA35 NAA50 NACA NAE1 NAGA NAMPT NANS NAP1L1 NAP1L4 NAPA NAPG NARS1 NASP NAT10 NAXE NBAS NBN NCAPD2 NCAPH NCBP1 NCF1 NCF4 NCK1 NCKAP1L NCOA7 NDRG2 NDUFA8 NDUFB10 NDUFS1 NDUFV1 NDUFV3 NECAP2 NEDD8 NEDD8-MDP1 NEK9 NELFE NEMF NENF NF2 NFKB1 NHLRC2 NIBAN1 NIBAN2 NIPSNAP1 NIPSNAP2 NISCH NIT2 NKRF NLN NME2 NMI NMT1 NNT NOL8 NOLC1 NONO NOP56 NOP58 NOSIP NPC1 NPC2 NPEPPS NPL NPLOC4 NPM1 NQO1 NR3C1 NRDC NRP1 NSDHL NSF NSFL1C NSMAF NSUN2 NT5E NUBP1 NUCB1 NUCB2 NUCLEOLIN NUDC NUDCD1 NUDT21 NUDT5 NUFIP2 NUMB NUP107 NUP133 NUP153 NUP155 NUP210 NUP214 NUP37 NUP50 NUP54 NUP62 NUP88 NUP93 NUP98 NUTF2 NXF1 OAS2 OAS3 OAT OCIAD2 OGDH OGT OLA1 OPA1 OS9 OSBP OSBPL8 OSBPL9 OSTF1 OTUB1 OTULINL OXCT1 OXR1 P3H1 P4HA1 P4HB PA2G4 PABPC1 PABPC4 PABPN1 PACSIN2 PAFAH1B1 PAICS PAK1 PAK2 PANK4 PANX1 PAPSS1 PARK7 PARN PARS2 PARVA PBDC1 PC PCBP1 PCBP2 PCF11 PCK2 PCMT1 PCYT1A PDAP1 PDCD11 PDCD5 PDCD6 PDE12 PDHA1 PDHB PDHX PDIA3 PDIA6 PDLIM7 PDP1 PDPR PDS5A PDS5B PDXDC1 PDXK PEA15 PECAM1 PFDN1 PFDN2 PFDN5 PFDN6 PFKL PFKP PGD PGK1 PGK2 PGM2 PGM3 PHB1 PHF3 PHF6 PHGDH PHPT1 PI4K2A PI4KA PIH1D1 PIK3C3 PIK3CD PIK3R1 PIP4K2A PIP4K2B PIP4K2C PITPNA PITRM1 PKN1 PLAA PLCB2 PLCG2 PLEC PLEK PLEKHO2 PLGRKT PLIN2 PLIN3 PLOD1 PLPBP PLRG1 PLS3 PLXNB2 PLXND1 PMPCA PMPCB PNN PNP PNPT1 POGLUT1 POGLUT3 POGZ POLD1 POLR1A POLR2A POLR2B POP1 POR POTEF POTEI PPA1 PPCS PPFIA1 PPFIBP1 PPIB PPIC PPID PPIE PPIF PPIH PPIL1 PPIL3 PPIP5K2 PPM1A PPM1G PPME1 PPP1CA PPP1CB PPP1CC PPP1R12A PPP1R21 PPP1R7 PPP1R9B PPP2R1A PPP2R5C PPP2R5D PPP3CA PPP3R1 PPP4R3A PPP5C PPP6C PPP6R3 PPT1 PRDX1 PRDX2 PRDX3 PRDX4 PRDX5 PRDX6 PREP PRKAA1 PRKACA PRKAR1A PRKAR2A PRKCA PRKCSH PRKDC PRMT1 PRMT3 PRMT5 PRPF19 PRPF3 PRPF31 PRPF4 PRPF6 PRPF8 PRPS1 PRPS2 PRRC1 PRRC2A PRRC2C PRXL2A PSAP PSAT1 PSD3 PSIP1 PSMA2 PSMA3 PSMA4 PSMA5 PSMA6 PSMA7 PSMB1 PSMC1 PSMC2 PSMC3 PSMC4 PSMC5 PSMC6 PSMD1 PSMD10 PSMD12 PSMD13 PSMD14 PSMD2 PSMD3 PSMD6 PSMD7 PSMD8 PSME2 PSME3 PSPC1 PTBP1 PTBP3 PTGES2 PTGES3 PTK2B PTPA PTPN1 PTPN6 PTPRC PTPRE PUF60 PUM1 PUM3 PURB PUS1 PUS7 PWP1 PXN PYCARD PYGB QKI QPRT RAB10 RAB11B RAB14 RAB1A RAB2A RAB35 RAB3GAP1 RAB3GAP2 RAB5A RAB5B RAB5C RAB7A RAB7B RAB8B RABEP1 RABGAP1 RABGAP1L RABGGTA RAC1 RAC2 RACK1 RAD21 RAD23A RAD23B RAD50 RAE1 RALB RALY RAN RANBP1 RANBP2 RANBP3 RANBP6 RANGAP1 RAP1A RAP1B RAP1GDS1 RAP2B RARS1 RASA1 RASA3 RB1 RBBP4 RBBP6 RBBP7 RBM12 RBM17 RBM19 RBM25 RBM27 RBM39 RBM4 RBM5 RBM8A RBMXL1 RCC1 RCC2 RCN1 RECQL RELCH REPS1 REXO4 RFTN1 RGS1 RGS10 RHEB RHOC RHOG RLF RMDN1 RNASEL RNASET2 RNF20 RNF214 RNH1 RNMT RNPEP RNPS1 ROCK1 ROCK2 RP2 RPAP3 RPE RPF2 RPL10 RPL10A RPL11 RPL13 RPL13A RPL14 RPL15 RPL17 RPL18A RPL19 RPL21 RPL22 RPL22L1 RPL23 RPL23A RPL24 RPL26 RPL26L1 RPL27 RPL27A RPL28 RPL29 RPL3 RPL31 RPL32 RPL35 RPL36A RPL38 RPL4 RPL5 RPL6 RPL7 RPL7A RPL7L1 RPL8 RPLP1 RPLP2 RPN1 RPRD1B RPRD2 RPS10 RPS11 RPS12 RPS13 RPS14 RPS15 RPS15A RPS16 RPS18 RPS2 RPS20 RPS21 RPS23 RPS24 RPS25 RPS27A RPS3 RPS3A RPS4Y1 RPS6 RPS6KA3 RPS7 RPS8 RPSA RRS1 RSL1D1 RSU1 RTCA RTCB RTF1 RTN4IP1 RTRAF RUFY1 RUVBL1 RUVBL2 S100A11 S100A4 S100A6 S100A8 SACM1L SAFB SAFB2 SAMD9 SAMHD1 SAP18 SAR1A SAR1B SART1 SART3 SBDS SCAF11 SCAMP3 SCARB2 SCCPDH SCFD1 SCP2 SCPEP1 SCYL2 SDCBP SDF4 SDHB SEC16A SEC24C SEC24D SEC62 SEC63 SELENOF SEPHS1 SEPTIN11 SEPTIN6 SEPTIN7 SEPTIN8 SEPTIN9 SERBP1 SERPINB1 SERPINB10 SERPINB8 SERPINC1 SERPINH1 SET SF1 SF3A1 SF3A2 SF3B1 SF3B2 SF3B3 SFPQ SGTA SGTB SH3BGRL SH3BGRL3 SH3GLB1 SH3KBP1 SHMT2 SHTN1 SIN3A SKIC3 SKP1 SLC25A24 SLC25A3 SLC25A5 SLC25A6 SLFN5 SMAP2 SMARCA2 SMARCA5 SMARCC1 SMARCC2 SMC1A SMC2 SMC3 SMC4 SMCHD1 SMS SNAP23 SNAP29 SND1 SNRNP70 SNRPA1 SNRPC SNRPD2 SNTB1 SNU13 SNX1 SNX18 SNX3 SNX5 SNX6 SNX9 SOD2 SON SORD SPAG9 SPATS2L SPTAN1 SPTLC1 SQOR SQSTM1 SRGAP2 SRP54 SRP68 SRP9 SRPK1 SRPRB SRRM2 SRSF1 SRSF2 SRSF5 SRSF9 SSB SSBP1 SSR3 STAM2 STAT1 STAT3 STIP1 STK24 STK26 STK38 STK38L STOM STOML2 STRAP STRBP STX4 STXBP3 SUCLG1 SUCLG2 SUGT1 SULT1A1 SUMF2 SUMO2 SUMO3 SUN2 SUPT16H SUPT6H SYNCRIP SYNJ2 SYNRG TAB1 TAF15 TAOK3 TAP2 TARS1 TBC1D15 TBCB TBCE TBK1 TCEA1 TCOF1 TDP1 TDRD7 TECR TEX2 TFAM TFB2M TGFBI TGOLN2 THOP1 THUMPD1 THYN1 TIMCC TIMM13 TIMM44 TIPRL TKFC TLK2 TLN2 TLR2 TMED10 TMED5 TMOD3 TMPO TMT1A TMT1B TMX1 TMX3 TNPO1 TNRC6B TNS1 TNS3 TOMM40 TOMM70 TOP2A TOP2B TOR1AIP2 TPD52 TPI1 TPM1 TPR TPT1 TRIM2 TRIM33 TRIP11 TRIP12 TRMT10C TSFM TSLIG3A TSLIG3B TUBB TUBB6 TUBGCP2 TUFM TXN TXNDC12 TXNDC5 TXNL1 TYMP UAP1L1 UBA3 UBA6 UBE2I UBE2L3 UBE4A UBTF UCHL3 UMPS UNC45A UPF1 UPF2 UQCRB UQCRC1 UQCRC2 USP10 USP14 USP15 USP4 UTRN UXS1 VARS1 VAT1 VAV1 VBP1 VDAC1 VDAC3 VIM VPS25 VPS26A VPS4B WASHC2C WDR91 XPO5 YBX1 YBX3 YTHDF2 YWHAB ZNF281 ZNG1A

Column: elife-37059-fig1-data3.csv--ANKRD44
Caption: Source data for Figure 1A: Co-abundance networks in edgelist format (Columns: Protein A - Protein B).Co-abundance network for M(IL-4)
Genes (1827): AATF ABI1 ABRACL ACAA1 ACAA2 ACADM ACADS ACO1 ACO2 ACOT2 ACOT9 ACTBL2 ACTG1 ACTL6A ACTR2 ADAM10 ADAM17 ADAP1 ADAR ADK AGK AGO1 AIF1 AIFM1 AIMP2 AK3 AKR1A1 ALB ALDH1B1 ALDH1L2 ALDH4A1 ALDH7A1 ALDH9A1 AMPD2 ANKHD1 ANKRD17 ANXA1 ANXA4 ANXA5 ANXA6 AP1B1 AP2A2 AP2B1 AP3M1 API5 APLP2 APOC2 APOOL APRT ARCN1 ARFGAP1 ARFGEF1 ARFGEF2 ARFIP1 ARGLU1 ARHGAP17 ARHGAP4 ARHGAP45 ARHGDIB ARHGEF1 ARHGEF2 ARHGEF6 ARHGEF7 ARIH1 ARMC8 ARPC1A ARPC2 ARPC3 ARPP19 ARRB1 ASAH1 ASCC3 ASL ASNS ASS1 ATG7 ATIC ATM ATP1A1 ATP1B1 ATP1B3 ATP2A2 ATP2B1 ATP5F1A ATP5F1B ATP5ME ATP5MG ATP5PB ATP5PD ATP5PO ATP6V0D1 ATP6V1A ATP6V1C1 ATP6V1E1 ATP6V1H ATXN2 AUP1 BABAM2 BAG6 BASP1 BAZ1B BCAT1 BECN1 BIRC6 BLMH BLVRA BLVRB BMP2K BPNT1 BPNT2 BRD3 BRD4 BROX BTF3 BTF3L4 BZW1 C11orf58 C3 CAB39 CACYBP CAD CALR CAMK1 CAMK2D CAMSAP1 CAND1 CAPRIN1 CAPZA1 CAPZA2 CAPZB CARD9 CARS1 CASP1 CASP3 CASP8 CAST CAT CBL CBR1 CBS CBX3 CCAR1 CCAR2 CCDC25 CCDC88A CCT2 CCT4 CCT5 CD109 CD163 CD2AP CD44 CD81 CDC123 CDC42 CDC73 CDK11A CDK11B CDK5 CDK5RAP3 CDK9 CDKN2AIP CEP170 CERT1 CES1 CETN2 CFL1 CFL2 CHAMP1 CHCHD3 CHD4 CHERP CHID1 CHMP4B CHMP5 CHORDC1 CIRBP CISD2 CLASP1 CLIC4 CLIP1 CLIP2 CLTA CLTB CLTC CLYBL CMAS CMPK1 CNDP2 CNN2 CNOT1 CNOT10 CNOT12 CNPY3 COA7 COASY COG2 COG3 COG5 COLGALT1 COMT COPA COPB1 COPB2 COPG1 COPG2 COPS2 COPS3 COPS7B CORO1A CORO1B CORO1C CORO7 COTL1 COX4I1 COX5B COX6C COXFA4 CPNE1 CPNE2 CPSF3 CPSF6 CPT2 CRIP1 CRKL CRTAP CS CSDE1 CSE1L CSRP1 CSTB CSTF3 CTNNA1 CTNNBL1 CTNND1 CTPS2 CTR9 CTSA CTSB CTSC CTSD CTSH CTSL CTSS CUL1 CUL3 CUL4A CUL5 CUTA CUX1 CYB5R1 CYB5R3 CYBB CYC1 CYCS CYFIP1 CYRIB CYTH4 CZIB DAB2 DAP DARS2 DBI DBNL DBT DCAF1 DCTD DCTN2 DCTN4 DCXR DDX17 DDX18 DDX19A DDX19B DDX21 DDX23 DDX24 DDX39B DDX3X DDX42 DDX46 DDX5 DECR1 DEK DENND4C DENR DGKZ DGLUCY DHX15 DHX29 DHX30 DHX36 DHX9 DIAPH1 DIS3 DLAT DLD DLGAP4 DLST DNAJA1 DNAJA2 DNAJA3 DNAJB1 DNAJB11 DNAJC10 DNAJC13 DNAJC2 DNAJC3 DNAJC8 DNM1 DNM2 DNMT1 DOCK11 DOCK2 DOCK5 DOCK8 DOK3 DOP1B DPP3 DPP9 DPY30 DPYSL2 DRG1 DSTN DTYMK DYNC1H1 DYNC1I2 DYNLL2 DYNLT1 EBNA1BP2 ECH1 ECHS1 ECPAS EEA1 EEF1A1 EEF1A2 EEF1B2 EEF1D EEF1G EEF2 EFHD2 EFTUD2 EHD1 EHD4 EIF1B EIF2A EIF2AK2 EIF2B4 EIF2D EIF2S1 EIF2S2 EIF3A EIF3C EIF3E EIF3F EIF3H EIF3I EIF3J EIF3K EIF3L EIF4A2 EIF4A3 EIF4B EIF4E EIF4G1 EIF4G3 EIF5 EIF5A2 EIF5B ELAVL1 ELMO1 ELMO2 ELOB ELOC EMC1 EML2 ENO1 ENO2 ENOPH1 ENSA EPB41L2 EPB41L3 EPHX1 EPN1 EPRS1 EPS15 EPS15L1 ERAP1 ERGIC3 ERI3 ERLEC1 ERLIN1 ERLIN2 ERP29 ERP44 ESD ESF1 ESYT1 ESYT2 ETFA ETFB EVI2B EVL EWSR1 EXOC1 EXOSC10 EZR FABP4 FABP5 FAH FAM114A2 FAM120A FAM50A FAM91A1 FAR1 FARSA FASN FBL FBP1 FCGRT FCHO2 FDPS FEN1 FERMT2 FERMT3 FGD3 FH FHOD1 FIS1 FKBP15 FKBP1A FKBP3 FKBP4 FKBP5 FLII FLNB FMNL1 FMNL2 FN1 FNBP1 FNDC3A FNTA FRG1 FSCN1 FTO FUBP1 FUBP3 FUS FYB1 G3BP1 G3BP2 G6PD GABARAP GALNT2 GANAB GAPDH GAR1 GART GATD3 GATM GBA1 GBE1 GBP1 GBP2 GCC2 GCLC GCN1 GDI1 GDI2 GEMIN5 GET3 GFM1 GFUS GGA1 GGA3 GGCT GGH GGPS1 GGT1 GIGYF2 GIT2 GK GLB1 GLG1 GLIPR2 GLMN GLO1 GLOD4 GLRX3 GLS GLUD1 GLUD2 GLUL GLYR1 GMFB GMFG GMPPB GNA12 GNA13 GNAI2 GNAI3 GNB1 GNB4 GNG5 GNL3 GNPDA1 GOLGA2 GOLGA4 GOLGA5 GOLGB1 GOPC GORASP2 GOT2 GPD2 GPNMB GPX1 GPX4 GRB2 GRHPR GRPEL1 GSN GSPT1 GSR GSS GSTK1 GSTM1 GSTM4 GSTO1 GTF2F1 GTF2F2 GTF2I GTPBP4 H1-0 H1-10 H1-2 H1-3 H1-4 H1-5 H2AC12 H2AC21 H2AC4 H2AX H2BC26 H3-3A H6PD HADH HADHA HADHB HAGH HARS1 HARS2 HBA1 HBS1L HCCS HCFC1 HCK HCLS1 HDAC1 HDAC2 HDGF HDGFL2 HDLBP HEATR3 HEBP1 HEBP2 HECTD1 HERC4 HEXA HEXB HGS HIBADH HIBCH HK1 HK2 HLA-A HMBS HMGA1 HMGB1 HMGB2 HMGB3 HMGCL HMGCS1 HMGN2 HMOX2 HNMT HNRNPA0 HNRNPA1 HNRNPA2B1 HNRNPA3 HNRNPAB HNRNPC HNRNPD HNRNPDL HNRNPF HNRNPH1 HNRNPH2 HNRNPK HNRNPL HNRNPLL HNRNPM HNRNPU HNRNPUL1 HNRNPUL2 HP1BP3 HPCAL1 HRAS HS2ST1 HSD17B10 HSD17B11 HSD17B12 HSD17B4 HSDL2 HSP90AA1 HSP90AB1 HSP90B1 HSPA1A HSPA2 HSPA4L HSPA5 HSPA8 HSPA9 HSPB1 HSPD1 HSPE1 HSPH1 HTATIP2 HTATSF1 HTT HUWE1 HYOU1 IARS2 ICAM1 IDH1 IDH2 IDH3A IDH3B IDH3G IFI16 IFI35 IFIH1 IGBP1 IGF2BP2 IGF2R IK IKBIP IKBKB IKBKG IL1B IL4I1 ILF2 ILK ILKAP IMMT IMPA1 IMPDH2 INF2 INPP5D INPPL1 INTS9 IPO7 IQGAP2 IREB2 IRF2BPL IRGQ ITGA4 ITGA5 ITGAL ITGAV ITGAX ITGB1 ITGB5 ITPR1 ITPR2 ITSN1 ITSN2 IVD IWS1 KANK1 KARS1 KCNAB2 KHDRBS1 KHSRP KIF13B KIF2A KIF5B KLC1 KPNA1 KPNA3 KPNA4 KPNB1 KRAS KRI1 KRR1 KRT1 KTN1 KYAT3 KYNU LACTB LACTB2 LAMP2 LARP1 LARP7 LARS1 LARS2 LASP1 LBR LCP1 LDHA LDHB LEMD2 LETM1 LGALS1 LGALS3 LGALS8 LIMS1 LIPA LMAN1 LMNA LMNB1 LMNB2 LONP1 LPXN LRP1 LRPAP1 LRPPRC LRRC47 LRRC59 LRRFIP1 LRRFIP2 LSM2 LSM4 LSM6 LTA4H LUC7L2 LY75 LYAR LYN LYPLA1 LYPLA2 LYPLAL1 LZIC MACF1 MACROH2A1 MAGOH MANF MAP1B MAP1S MAP2K1 MAP2K2 MAP3K20 MAP3K7 MAP4 MAP4K4 MAPK1 MAPK3 MAPKAPK3 MAPRE1 MAPRE2 MAST2 MAT2A MAT2B MATR3 MCCC1 MCCC2 MCM2 MCM3 MCM4 MCM5 MCM6 MCM7 MCTS1 MDH1 MDH2 ME1 ME2 METAP1 METAP2 MIA3 MICAL1 MLEC MMP14 MMP9 MMUT MNDA MOV10 MPP1 MRE11 MRPL1 MRPL11 MRPL12 MRPL15 MRPL37 MRPL39 MRPL44 MRPL9 MRPS23 MRPS25 MRPS31 MRPS7 MRRF MRTO4 MSH2 MSI2 MSN MSRA MTCH2 MTDH MTHFD1 MTHFD1L MTHFD2 MTPN MTREX MTSS1 MVP MYBBP1A MYCBP2 MYDGF MYEF2 MYH10 MYH9 MYL12A MYL6 MYL6B MYL9 MYO18A MYO1E MYO1F MYO5A MYO6 MYO9B MYOF MZT2B NAA10 NAA15 NAA16 NAA35 NACA NAE1 NAGA NANS NAP1L1 NAPA NAPG NARS1 NASP NAT10 NAXE NBAS NCAPD2 NCAPH NCBP1 NCF1 NCF2 NCF4 NCK1 NCKAP1L NCOA7 NDRG2 NDUFA10 NDUFA8 NDUFAF4 NDUFB10 NDUFB9 NDUFS1 NDUFV1 NDUFV3 NECAP2 NEDD8 NEDD8-MDP1 NEK9 NELFE NEMF NENF NF2 NFKB1 NFKB2 NHLRC2 NIBAN1 NIPSNAP1 NIPSNAP2 NISCH NIT2 NKRF NLN NME2 NMI NMT1 NNT NOL10 NOL8 NOLC1 NONO NOP10 NOP58 NOSIP NPC1 NPEPPS NPL NPLOC4 NPM1 NQO1 NR3C1 NRDC NRP1 NSDHL NSFL1C NSMAF NSUN2 NT5E NUBP1 NUCB1 NUCB2 NUDC NUDCD1 NUDT21 NUDT5 NUFIP2 NUMB NUP107 NUP133 NUP153 NUP155 NUP210 NUP214 NUP37 NUP50 NUP62 NUP93 NUP98 NUTF2 NXF1 OAS2 OAS3 OAT OCIAD2 OGA OGDH OGT OLA1 OPA1 OS9 OSBP OSBPL8 OSBPL9 OSTF1 OTUB1 OTULINL OXCT1 OXR1 OXSR1 P4HA1 P4HB PA2G4 PABPC1 PABPC4 PABPN1 PACSIN2 PAFAH1B1 PAK1 PAK2 PANK4 PANX1 PAPSS1 PARK7 PARN PARP1 PARP14 PARS2 PARVA PBDC1 PC PCBP1 PCF11 PCK2 PCM1 PCMT1 PCYT1A PDAP1 PDCD11 PDCD5 PDCD6 PDCD6IP PDE12 PDHA1 PDHB PDHX PDIA3 PDIA4 PDIA5 PDLIM5 PDLIM7 PDP1 PDPR PDS5A PDS5B PDXDC1 PDXK PEA15 PECAM1 PFDN1 PFDN2 PFDN5 PFDN6 PFKL PFKP PFN1 PGAM1 PGD PGK1 PGK2 PGM2 PGM3 PHB1 PHF3 PHF6 PHGDH PHPT1 PI4K2A PI4KA PICALM PIH1D1 PIK3C3 PIK3CB PIK3CD PIK3R1 PIP4K2B PIP4K2C PITPNA PITPNB PITRM1 PKM PKN1 PLCB2 PLCB3 PLCG2 PLEC PLEK PLEKHA2 PLEKHO2 PLGRKT PLIN2 PLIN3 PLOD1 PLPBP PLRG1 PLS3 PLXNB2 PLXND1 PML PMPCA PMPCB PNN PNP PNPT1 POGLUT1 POGLUT3 POGZ POLD1 POLR1A POLR2A POLR2B POP1 POR POTEF POTEI PPA1 PPA2 PPCS PPFIA1 PPFIBP1 PPIA PPIB PPIC PPID PPIE PPIF PPIH PPIL1 PPIL3 PPIP5K2 PPM1A PPM1G PPME1 PPP1CA PPP1CB PPP1CC PPP1R12A PPP1R21 PPP1R7 PPP1R9B PPP2R1A PPP2R2A PPP2R5C PPP2R5D PPP3CA PPP3R1 PPP4R3A PPP5C PPP6C PPP6R3 PPT1 PRDX1 PRDX2 PRDX3 PRDX4 PRDX5 PRDX6 PREP PRKAA1 PRKACA PRKAR1A PRKAR2A PRKCA PRKCD PRKCSH PRKDC PRKRA PRMT1 PRMT3 PRMT5 PRP4K PRPF19 PRPF3 PRPF31 PRPF4 PRPF6 PRPF8 PRPS1 PRPS2 PRRC1 PRRC2A PRRC2C PRXL2A PSAP PSAT1 PSD3 PSIP1 PSMA2 PSMA3 PSMA4 PSMA5 PSMA6 PSMB1 PSMB3 PSMB7 PSMC1 PSMC2 PSMC3 PSMC4 PSMC6 PSMD1 PSMD10 PSMD11 PSMD12 PSMD13 PSMD14 PSMD2 PSMD3 PSMD4 PSMD6 PSMD7 PSME1 PSME2 PSME3 PSPC1 PTBP3 PTGES2 PTGS1 PTK2B PTPA PTPN1 PTPN12 PTPN6 PTPRC PTPRE PUF60 PUM1 PUM2 PUM3 PURA PURB PUS1 PUS7 PWP1 PXN PYCARD PYGB PYGL PYM1 QKI QPRT RAB10 RAB11B RAB14 RAB1A RAB1B RAB22A RAB2A RAB35 RAB3GAP1 RAB3GAP2 RAB5A RAB5B RAB5C RAB7A RAB7B RAB8A RAB8B RABEP1 RABGAP1 RABGAP1L RABGGTA RAC1 RAC2 RACK1 RAD21 RAD23A RAD23B RAD50 RAI14 RALA RALB RALY RAN RANBP1 RANBP2 RANBP3 RANBP6 RANGAP1 RAP1A RAP1B RAP1GDS1 RAP2B RARS1 RASA1 RASA3 RB1 RBBP4 RBBP6 RBBP7 RBM12 RBM14 RBM17 RBM19 RBM25 RBM26 RBM27 RBM39 RBM4 RBM5 RBM8A RBMS1 RBMX RBMXL1 RCC1 RCC2 RCN1 RDX RECQL RELCH REPS1 REXO4 RFTN1 RGS1 RGS10 RHEB RHOG RLF RMDN1 RNASEL RNASET2 RNF20 RNF213 RNF214 RNH1 RNMT RNPEP RNPS1 RO60 ROCK2 RP2 RPA1 RPAP3 RPE RPF2 RPL10 RPL10A RPL11 RPL12 RPL13 RPL13A RPL14 RPL15 RPL17 RPL18 RPL19 RPL21 RPL22 RPL22L1 RPL23 RPL23A RPL24 RPL26 RPL26L1 RPL27 RPL27A RPL28 RPL29 RPL3 RPL30 RPL31 RPL32 RPL35 RPL36A RPL38 RPL4 RPL5 RPL6 RPL7A RPL7L1 RPL8 RPL9 RPLP0 RPLP1 RPLP2 RPN1 RPN2 RPRD1B RPS10 RPS11 RPS12 RPS13 RPS14 RPS15 RPS15A RPS16 RPS17 RPS18 RPS19 RPS2 RPS20 RPS21 RPS23 RPS24 RPS25 RPS27A RPS3 RPS3A RPS4X RPS4Y1 RPS5 RPS6 RPS6KA1 RPS6KA3 RPS7 RPS8 RPS9 RPSA RRS1 RSL1D1 RSU1 RTCA RTCB RTF1 RTN4IP1 RTRAF RUFY1 RUVBL1 RUVBL2 S100A10 S100A11 S100A4 S100A6 SACM1L SAFB SAFB2 SAMD9 SAMHD1 SAP18 SAR1A SAR1B SARNP SART1 SART3 SASH1 SBDS SCAF11 SCAMP3 SCARB2 SCCPDH SCFD1 SCP2 SCPEP1 SCYL1 SCYL2 SDCBP SDF4 SDHA SDHB SDSL SEC23IP SEC24C SEC24D SEC31A SEC62 SEC63 SEL1L SELENOF SEPHS1 SEPTIN11 SEPTIN6 SEPTIN7 SEPTIN8 SEPTIN9 SERBP1 SERPINB1 SERPINB10 SERPINB8 SERPINC1 SERPINH1 SET SF1 SF3A1 SF3A2 SF3A3 SF3B1 SF3B2 SF3B3 SFPQ SGTA SGTB SH3BGRL SH3BGRL3 SH3BP1 SH3GL1 SH3GLB1 SH3KBP1 SHMT2 SHTN1 SKIC3 SKP1 SLC25A1 SLC25A13 SLC25A24 SLC25A3 SLC25A5 SLC25A6 SLC3A2 SLC4A1AP SLC4A7 SLFN5 SLK SLTM SMAP2 SMARCA2 SMARCA4 SMARCA5 SMARCC1 SMARCC2 SMC1A SMC2 SMC3 SMC4 SMCHD1 SMS SNAP23 SNAP29 SND1 SNRNP200 SNRNP40 SNRNP70 SNRPA SNRPA1 SNRPB2 SNRPC SNRPD2 SNRPD3 SNTB1 SNU13 SNW1 SNX1 SNX18 SNX2 SNX3 SNX5 SNX6 SNX9 SOD2 SON SPAG9 SPATS2L SPTAN1 SPTBN1 SPTLC1 SQLE SQOR SQSTM1 SRC SRGAP2 SRP14 SRP54 SRP68 SRP72 SRP9 SRPK1 SRPRA SRPRB SRRM1 SRRM2 SRRT SRSF1 SRSF2 SRSF5 SRSF6 SRSF9 SSB SSBP1 SSR3 SSRP1 ST13 STAM2 STAT1 STAT3 STAT6 STAU1 STIP1 STK10 STK24 STK25 STK26 STK3 STK38 STK38L STK4 STMN1 STOM STOML2 STRAP STRBP STX12 STX3 STX4 STX7 STXBP2 STXBP3 SUB1 SUCLA2 SUCLG1 SUCLG2 SUGP1 SUGP2 SUGT1 SULT1A1 SUMF2 SUMO2 SUMO3 SUN2 SUPT16H SUPT5H SUPT6H SWAP70 SYAP1 SYK SYNCRIP SYNJ2 SYNRG TAB1 TAF15 TAGLN2 TALDO1 TAOK1 TAOK3 TAP2 TARDBP TARS1 TATDN1 TBC1D15 TBC1D5 TBC1D9B TBCA TBCB TBCE TBK1 TBL1XR1 TCEA1 TCERG1 TCOF1 TCP1 TDP1 TDRD7 TECR TES TEX2 TFAM TFB2M TFG TFRC TGFBI TGM2 TGOLN2 THOC1 THOC2 THOP1 THRAP3 THUMPD1 THYN1 TIAL1 TIMCC TIMM13 TIMM44 TIMMDC1 TIPRL TKFC TKT TLE3 TLK2 TLN1 TLN2 TLR2 TMED10 TMED4 TMED5 TMED9 TMOD3 TMPO TMT1A TMT1B TMX1 TMX3 TNPO1 TNRC6B TNS1 TNS3 TOM1 TOMM34 TOMM40 TOMM70 TOP1 TOP2A TOP2B TOR1AIP1 TOR1AIP2 TPD52 TPD52L2 TPI1 TPM1 TPM4 TPP2 TPR TPT1 TRAP1 TRAPPC8 TRIM2 TRIM25 TRIM28 TRIM33 TRIP11 TRIP12 TRMT10C TRMT5 TRNT1 TSFM TSG101 TSLIG3B TSNAX TTC1 TTLL12 TUBA1B TUBA1C TUBA4A TUBB TUBB3 TUBB6 TUBGCP2 TUFM TUT7 TWF2 TXLNA TXN TXNDC12 TXNDC17 TXNDC5 TXNDC9 TXNL1 TXNRD1 TYMP U2AF2 U2SURP UAP1L1 UBA1 UBA2 UBA3 UBA6 UBAP1 UBAP2L UBE2I UBE2J1 UBE2K UBE2L3 UBE2M UBE2N UBE2O UBE2R2 UBE2V1 UBE2V2 UBE3A UBE4A UBFD1 UBR4 UBTF UBXN4 UBXN7 UCHL3 UCHL5 UFC1 UFD1 UFL1 UFM1 UGDH UGGT1 UGP2 UMPS UNC45A UPF1 UPF2 UQCRB UQCRC1 UQCRC2 UQCRFS1 USO1 USP10 USP13 USP14 USP15 USP24 USP39 USP4 USP5 USP7 USP8 USP9X UTP15 UTP18 UTRN UXS1 VAC14 VAPB VARS1 VASP VAT1 VAV1 VAV3 VBP1 VCL VCP VCPIP1 VDAC1 VDAC2 VDAC3 VIM VPS11 VPS13C VPS25 VPS26A VPS28 VPS35 VPS37A VPS4A VPS4B VRK1 VTA1 WARS1 WAS WASF2 WASHC2C WBP11 WBP2 WDFY4 WDR1 WDR12 WDR26 WDR5 WDR82 WDR91 WNK1 XPNPEP1 XPO5 XPO7 XRCC1 XRCC5 XRCC6 XRN1 XRN2 YARS1 YBX1 YBX3 YKT6 YLPM1 YTHDF1 YTHDF2 YTHDF3 YWHAB YWHAE YWHAG YWHAH YWHAQ YWHAZ YY1 ZC3H15 ZC3H18 ZC3H7B ZC3HAV1 ZCCHC8 ZEB2 ZFR ZMYND8 ZNF207 ZNF281 ZNF318 ZNF326 ZNF622 ZNF638 ZNF830 ZPR1 ZRANB2 ZW10 ZYX
